Gene lists read by software from the paper's tables and supplementary files (Rummagene). Names were converted to human gene symbols, whatever the organism studied; row order is not kept.

Genes (18): ACP5, CASP3, CTSK, EPB41L4B, GCA, GLRB, GPRC5A, GULP1, KRT18, MAFB, MAPT, RBPMS, SATB2, STAT1, STAT2, TNFRSF10A, TNFRSF11A, TNXB
Column: dddt-5-225.nxml--Gene_symbol
Caption: significantly upregulated or downregulated in PDB, providing novel insights for potential future targeted therapies (**Table 2**)  Genes which showed statistically significant differential gene expression in various cell types from patients affected by Paget’s disease of boneDownregulated genesACP5CASP3CTSKFLJ23191GCAGLRBMAFBMAPTSATB2TNFαTNFRSF10ATNFRSF11AUpregulated genesEPB41L4BGULP1IFNαIFNβIFNγIFNγ-R1IFNγ-R2KRT18P38 β2 MAPKRAI3RBPMSSTAT1STAT2TNXB

Paper: PMC3096538
